Source: Rummagene, which extracts columns of genes from supplementary tables. Genes are given as human symbols even where the study used another organism, and not in the table's order.

Genes (6): LAMA4, GAPDH, FABP4, SLC2A4, LAMC1, LIPE
Column: CTM2-12-e1089-s001.docx-1-Unnamed_0
Caption: Mature adipocytes were prepared from human adipose‐derived mesenchymal stem cells (Figure **S1**)  Supporting Information  Click here for additional data file

Paper: PMC9619371
